Paper: PMC7815465
Source: Rummagene, which extracts columns of genes from supplementary tables. Genes are given as human symbols even where the study used another organism, and not in the table's order.

Column: mmc2.xlsx-Supplementary_Table_1-Unnamed_2
Caption: Encyclopedia of Genes and Genomes (KEGG) enrichment analysis of the prediction results (Figure 3A; **Tables S1**)  Document S2. Table S1
Genes (1627): CLK1, CCDC89, PPP1R9A, PCTP, ESCO1, PLAGL2, CWC27, TMEM165, SMAD2, ZNF292, ING5, HLF, FNDC3A, FMR1, ZC3H14, GPAM, TFPI, G0S2, GJB2, C22orf39, BICRAL, MOB1B, LRCH3, MKLN1, EFCAB14, GALNT7, REPS2, TAF2, CEP20, TMEM170A, ETV1, MYO5A, SERF1B, SERINC5, HEG1, ZDBF2, LCOR, ATP2B4, RFX3, RNF169, CYLD, NSD3, PARM1, TET1, CAND1, DNAJB4, SLC1A3, BEND7, TRAK2, RAB11A, ARK2N, MPPED2, CNOT4, HBS1L, PIM1, SIRT1, TIAL1, SYNJ1, HNRNPUL2, LCORL, RASSF8, USO1, DTNA, ZMYND11, SPARC, MTURN, KAT6A, MTA3, FAM180A, STARD7, STC2, HMG20A, MXD4, RAP1A, EPSTI1, OSBPL10, PIGX, SKAP2, NDUFA5, STAG2, ZBTB34, FOXA1, SOX6, SHPRH, ZNF318, TM2D1, MAN1A2, TMEM106B, CECR2, LIMS3, CAMK4, CASP3, TTC28, TNRC6B, NPTX1, CREBZF, BTBD1, ADNP2, RBM26, HSPA13, RAP2A, CRIM1, PODXL, LPAR1, BACH2, SMAD4, PRKG2, DDX20, SLC25A24, SOS1, GAB2, FOSL2, MDC1, ZIC2, HMGB3, GDAP1, RBM12, KPNA4, HORMAD1, DYRK1A, ELOVL2, RBM18, HNRNPLL, LTBP1, MAPK6, PERP, CCP110, ZNF532, ALG10, TAF1C, MAP7, LIN7A, ASH2L, SLC6A8, TRAM1, TGFBR1, ABHD3, CASK, BCAR3, PYCR2, ACER3, LRP12, ZNF286A, LMTK2, EIF2AK3, RB1CC1, VPS53, AFDN, MPHOSPH8, C6orf120, FZD3, IPO4, RNF217, MYOCD, MYH10, ARFGEF3, UBE2J1, POU3F3, MIS18BP1, BANF1, RSU1, ZDHHC5, PRUNE2, PTMA, RRP15, SNAP91, UBR3, PIWIL4, KDM7A, AEN, NR1D2, ZKSCAN8, NIPAL1, UBE2H, DEPTOR, ARL15, ELK4, FOXP1, CANX, ICA1L, TMEM132A, TBCEL, JAZF1, TM9SF3, PHF3, RTKN2, UBE2L6, SCYL2, CD274, FBXL12, SH3PXD2B, UBE2D1, TMF1, SPCS1, ATAD1, CCDC170, ARID4B, CLK4, SLC30A7, TGDS, TTPAL, WARS2, RMDN1, PGAP4, PPIG, RABEP1, CDH13, TOPORS, OLR1, ACBD5, ELP1, PDE5A, HNRNPM, TMTC3, PAM, DSG1, VDAC1, C21orf91, GLRB, LIN9, MARCHF5, PCYOX1L, KLHL8, PHF20, RAB29, ELK3, ATG5, ANO6, MAP2K1, MTTP, GPM6B, NAP1L1, GPANK1, WWC2, EFNA5, OGFOD1, XPO4, FOXP2, SLCO3A1, SPART, MRTFB, HNRNPA3, RORB, TSHZ1, COBLL1, AMMECR1, NCR3LG1, SLC11A2, TC2N, GTPBP10, SVEP1, KCNT2, YIPF4, PGR, FKBP14, MZT1, TBCK, PCSK6, EMP2, AP3B1, HSDL2, PAK1, PLP2, SRP9, SIM1, ZNF461, METTL2B, SETDB2, KITLG, PROK2, TLE1, KBTBD8, PDE7A, MGME1, ZNF180, NEXMIF, DHFR, METTL13, MAP3K13, MYNN, SYT1, KIF23, RASA1, NDC1, TIMP3, GLI3, CYB5B, JCHAIN, DDX18, NDUFA8, C18orf54, EPHA4, MECP2, NDFIP1, OAS1, ANKRD27, CBLB, ATF2, RAB3B, TMEM64, ASAP1, CCDC88A, TENT5A, CTBP1, LYPD6, CREB5, FZD7, MSL2, ING3, TLX1, ZSCAN31, PLEKHG1, NAPEPLD, ZBTB6, ARF4, MXD1, MELK, MAPRE2, UNC80, RAP2B, SLAIN2, ARHGEF12, VTI1B, GTF2A1, JOSD1, ZC2HC1A, TMEM144, FGF13, C6orf62, ZNF704, ARMCX2, SYT11, VSIG10, COL5A2, MACO1, UBE2Q2, MTMR3, DNAJB6, LRATD2, YTHDC2, TNPO1, DICER1, ZNF770, PTPN1, PLXDC2, RETREG1, ACAD9, BRIP1, EEA1, ACSL3, JADE1, ILRUN, BAZ2B, STK4, CEP41, UBE2L3, CMTM4, FEM1C, VASH2, VPS13B, RC3H1, AK4, ICA1, UBE2W, DNM3, DOCK5, SRSF1, PGAP1, TEAD1, COMMD6, MIER3, DCAF17, PABPC4L, ARHGAP5, DLGAP1, RNF111, GPATCH2L, CHORDC1, ANKFY1, AGO1, LIN54, PAWR, BCKDHB, CNTN1, CRBN, SNRNP200, PRLR, RASGRP3, SLTM, C15orf40, PEX2, RBPMS, NT5C3A, TGOLN2, PABIR2, KCNA1, LIMS1, SENP1, CPEB3, OSBPL8, CMPK1, RHOF, HBP1, CSNK2A1, JCAD, EHBP1, IER2, CEP170, DDX10, ZFP14, MCMBP, SNX24, CORO1C, AEBP2, DACH1, NPAT, TCF7L2, UBE2V2, NARS1, STX7, GPBP1, ZC3H7A, RFK, ALDH5A1, CELF2, RPP14, SRI, HERC1, STXBP4, POLR1F, ACYP1, PEX13, H6PD, GPATCH2, MIPOL1, PPIL1, PRNP, IDH3A, ZNF384, LITAF, NRXN1, ATRN, CADM1, TGFBRAP1, TULP4, CCDC50, RDX, BCL11A, INO80D, ZBED6, ZNF107, SETBP1, PTGFRN, CHMP2B, FLRT2, MANEA, PIK3C2G, DDIT4L, ITGA1, SDE2, THUMPD3, TCFL5, HFE, NTPCR, NETO2, YOD1, CD80, MAP3K1, ARHGAP32, KLF12, STAU1, NFKB1, WNT5A, MAP1B, PLEKHH1, RAD51D, GRB10, SLMAP, SMIM29, DCUN1D3, LMO7, TMEM167A, IKZF3, CTSC, C1GALT1, PRRC2C, TMEM14A, RMND5A, JAK1, RGS17, EIF2A, RBBP9, XPO1, CAPRIN2, LEPROT, CPNE3, MRPS10, FAM169A, VWA8, SLC38A2, VPS26C, ANTXR2, KIF15, VKORC1L1, MATN3, TCEAL1, UBIAD1, TIGAR, HMGB1, SMARCC1, CEP43, ATXN3, NR3C1, ARHGAP29, H2AZ2, GPCPD1, LRRC8C, FAM53C, MED13, TMED10, PDGFRA, SNRNP27, PUS7L, TWF1, KIF21A, CYB561A3, CSF2RB, PRRC1, RSF1, GCH1, USP6NL, ANKRD17, DIPK1A, CAMK2N1, PIP4K2B, IRAK4, TRRAP, POC1B-GALNT4, NUDT5, WDR36, THUMPD2, HNRNPK, MAP2K3, AGK, PSD3, ELF2, ZNF24, KIRREL1, MPZL1, MRTFA, COL11A1, TMOD3, ZFYVE21, CACUL1, HNRNPR, GNAQ, DUSP6, NPY1R, MBNL2, TCEANC2, NRIP1, DGKH, OXR1, PI15, LIMCH1, SOCS6, RNF2, RNGTT, DCUN1D1, FUCA2, ZNF101, APBB2, TMEM135, MYBL1, MCM3AP, GCLC, SEPSECS, ZNF793, TMEM91, SH3BP4, SIPA1L2, U2SURP, NBEA, NHERF2, LMBR1, GPR180, TMEM33, LARP4, MGAT4A, VMA21, SP4, ROCK2, CDC50A, TFPI2, G2E3, CCDC169, CD109, CYP27C1, SLC38A4, WDCP, ACADSB, ATG2B, SPCS2, TUBGCP4, AP3S2, TTC19, RUBCNL, ZNF407, MIB1, LONP2, MTR, MACIR, HMGN5, SERF1A, KIF1B, ABCD4, KIF2A, SLC38A9, ZFP91, FAM114A1, GDF6, TMEM248, ALS2, GEM, ZNF571, EMC3, ZNF207, OPA1, ARHGAP28, SH3BGRL2, HDAC1, GARRE1, RAVER2, LSM11, PPP2CB, SCARB2, TRAPPC3, ARMCX1, BCDIN3D, DNAJC18, FUS, IKZF4, MRPL13, ATP11A, TBC1D23, KHNYN, FERMT2, APPBP2, HIPK3, SLC44A1, ZNF594, PRICKLE2, TRIM32, AHR, KLHL42, TCF4, SNX27, UQCRH, STXBP5, CLDND1, SGPP1, JMY, ITGA2, CDADC1, PDIA5, LATS2, PTGR3, ZC3H11A, SIRPA, PIK3CA, SELENOI, LMTK3, NUDT4, ZNF280C, REXO2, DYRK2, ACAT2, C3orf70, PCM1, CTDSP2, EREG, SIKE1, PATL1, MPV17L, NOTCH2, DCTN5, SPG11, VBP1, CAPZA2, ZNF264, LGALSL, UBE2D2, IFT80, ARPP19, TRIM29, RAB10, PLXNC1, PALS1, TGFA, CNOT6L, TPM1, ATRX, TOP1, MICU1, SH2B1, VMP1, FBN2, EXOC4, PBRM1, ATP6V1D, ARSJ, ZNRF3, PPIL2, TIMELESS, RBM8A, GABPB2, MPC2, ZNF134, ADGRG6, TIA1, MAST4, KCNB1, FGF2, BRWD3, ARMCX3, LAT2, ZDHHC6, CDH11, VCP, SYNDIG1, CCDC186, EIF4H, ZNF528, AP3M2, TCEAL8, SCML1, SLC25A36, RFX7, G3BP1, MTCL2, HOMER1, PHYHIPL, ZNF562, CLOCK, STK17A, ZNF154, CTDSPL2, RTN3, SELENOP, RTF1, IKZF2, RAPGEF5, ZC3H12C, DOK6, LPP, NUCKS1, HSDL1, ATF6, TAP2, SRD5A1, YIPF6, PPM1A, DAZAP2, BCL2, PRKCA, PXYLP1, MTAP, ABI2, RAB1A, SERBP1, RNF103-CHMP3, SHC4, MME, ARHGAP20, MCU, COL25A1, TIGIT, TK2, ACVR2A, ANLN, SNAPC3, DHX35, WWTR1, URM1, MITF, ADM2, PRKAR2A, NFIA, ABCC5, MMP16, CMTR2, TNPO2, ZNF12, USP44, ARL8A, MTMR9, ATXN7, FNDC3B, XRN1, TP63, ZNF182, SLC35D1, MAPKAPK3, KLHL29, LNPEP, ANKRD28, NUDCD1, DMD, COL8A1, JADE3, CREBRF, TRUB1, CADM2, KCNQ5, BMPR2, TOMM20, ACTR2, ACAP2, NUCLEOLIN, UBTD2, PPM1H, ATAD2B, ULBP1, EIF4EBP2, TANC1, EIF4E, EVI5, PLEKHA1, RNF125, NCBP2, YTHDF2, NBR1, NAV3, TCP11L2, RHOBTB3, SREK1IP1, C1orf198, CXXC4, NOVA1, PRTG, RBM47, RSRC1, RSAD2, SNX14, CDC40, TIPARP, USP24, UBE2E2, ANKRD49, STMN1, ARRDC4, SLC6A15, CPM, TULP3, SLC35G1, ZNF800, TP53, SSX2IP, GPBP1L1, TTC9, ASB8, CARD8, SLFN5, ZNF623, H3-3A, ZNF706, FAM111A, ADCY9, SCLT1, USP53, TMEM266, SEC24A, USP46, KLHL15, FANCF, MRE11, COPS3, EGR3, MAP2K6, SORL1, SLC16A7, CENPI, MAP3K20, AFG1L, SMARCA5, BAZ2A, TRIM36, CHST9, NAV2, TSNAX, UBXN7, TNKS, VTA1, ZFC3H1, GOLGA1, RASA2, PAIP2B, FLRT3, KIF11, MFSD8, ARHGAP26, ITGA4, CDC42EP3, PTBP3, BZW1, SMARCE1, TMTC4, IGSF11, ORC5, NUP153, PTAR1, VAPB, MRRF, SMC1A, BPNT2, PIR, PPIE, GCNT1, ZHX1, TENT4B, NECAB1, MRPL47, ADH6, MON2, SLC41A2, CXCL12, PRCP, STAMBP, MTCP1, LRCH2, MED13L, HSPH1, PEAK1, NCAM2, STX17, ZNF780A, LRIG3, ELK1, IKZF1, SP3, SMIM15, ACSM2A, CAMKK2, DNTTIP2, SFRP2, SIX4, TLCD4, CPSF7, FAM76B, KCTD21, RP2, FAHD1, TNFAIP8, POFUT2, SSH2, EDNRA, USF3, FGD6, UHMK1, ATXN1, C1D, CRK, TMEM168, BCL11B, NUDT12, RAB14, FYTTD1, FBXO28, POPDC1, ARL8B, RNF7, ADNP, SPRED1, NXT2, SLC66A3, ZBTB24, DKC1, DNAJC19, DDHD2, ZBTB44, OGT, PIK3C2B, TMEM164, NFIC, GAN, EDAR, OTUD6B, BRWD1, SLC66A2, ALG9, CSDE1, PSME4, CERS6, CLIC4, LENG8, CDK17, ZGRF1, TXLNG, SS18L1, KIT, ICE2, URI1, CHIC1, LSM5, ABL2, PPARGC1B, SUSD5, METTL8, MFSD6, GOLGA7, UBE2K, CHRNA5, HNRNPU, TXNDC9, ZDHHC2, SULF2, LY9, CAMTA1, SFPQ, CDK6, GPC4, TMED7, MYSM1, PTGES3, PPP2R2A, CCNJL, JUN, STS, WDR26, FBN1, ZNF326, PDLIM5, RAB21, CLEC2D, BMP2K, RNF152, EXOC6, HIPK1, MRPL19, FNIP2, FBXO4, PLOD2, FEM1B, UBP1, NDFIP2, CPSF6, CALCOCO2, POLK, PAQR3, ZNF230, ZNF275, TAOK1, ZFHX3, RBL2, SPCS3, DIMT1, GPRASP3, PARP14, TES, PURB, MBNL1, NEK7, SRGAP1, ARFGEF2, HDAC4, CUL2, NOM1, RFFL, PDS5B, PFN1, CSNK2A2, PLK2, HS6ST2, VPS13A, STRIP2, NUBPL, MTMR2, CDK5R1, FGD4, TNRC6A, VAMP4, PUM2, ERC1, HAUS6, MRPL50, SET, TRPM7, SUCLG2, NOB1, ZNF780B, NEDD4L, VPS37A, MEF2C, CDKN1B, FUT4, CILK1, WDFY3, NFE2L2, CEP85L, AKT1S1, DPH6, GPALPP1, AHCYL1, C11orf58, FAM161A, BMF, INTS8, KLHL7, ZBTB18, ARIH1, NHLRC2, ST8SIA6, GOSR1, ARHGAP12, RAB23, RBM7, RSL24D1, SMIM13, ZNF320, ADAM17, DENND1B, PCDH17, RUNX2, FOXC1, CEP350, AZIN1, RBFOX2, CMTM3, PM20D2, PPP2R5E, CACNA2D1, SLC10A7, THOC2, WAC, SLC35A1, DENND4C, SNX1, SHMT1, SEC31A, PLEKHB2, LBR, BRI3BP, ADAMTS6, BCL2L2, KAT6B, RBM41, UBE2N, REV3L, KIF5C, ARID5B, PTPRD, DCK, SOX5, EBF3, SAMSN1, HSF4, SLC7A11, EPM2AIP1, FAM13A, NEMF, DCP2, HIVEP2, PTPN11, TRPS1, MRPL22, NUP54, TMX4, RNMT, SFT2D2, ARL5A, TTC14, ENAH, UGT3A1, IFI44L, UBXN2B, TNRC6C, WDR33, GSK3B, TEX19, CROT, ZNF510, FAT3, SPICE1, NAA30, KMT2C, CKAP2L, AMACR, PDE3A, NRBF2, ARMC10, PTGR1, SLC30A4, EGLN1, EVA1C, DUSP16, PDCD6IP, C1orf52, EXPH5, FRMD6, ABHD13, SRPK1, DDX42, NUFIP2, SPAG9, RPGRIP1L, BRPF3, PALM2AKAP2, PRUNE1, HECW2, FIGN, LNX2, PIAS2, RFC3, PLEKHA5, COL21A1, STARD4, NSD2, PTEN, ADIPOR1, CDS2, DHX40, ZDHHC23, FMNL3, PARP15, SNX16, GJC3, ZDHHC17, ABI1, MTMR1, PTPN4, KBTBD11, ZNF81, XPOT, ZBTB43, ZBED4, RIGI, TAFA5, PTPRG, B3GALNT2, CEBPA, RALGPS1, MYB, FBXO25, SRSF10, PKNOX1, SLC2A13, ANGPT1, WIPF2, ZRANB2, PPP4R3B, MLLT11, PPP6C, CSNK1G1, SFRP1, SNTB2, TMEM97, KICS2, LGALS8, NRP2, RPP30, KIAA2013, BTBD9, GMFB, TCF20, PHAX, ZNF10, GK5, CHMP3, SLC39A9, SEC62, SMCHD1, TET2, ARHGEF35, RALGAPB, ACVR1C, ATP6V1C1, LEF1, ALG6, SHOC2, E2F3, BCLAF1, SCRN3, MAFB, DNAJA1, TEX2, BZW2, RBM20, FAM91A1, TIFA, ONECUT2, GXYLT1, PCNX1, AMMECR1L, GEN1, RHBDD1, GFRA1, GGA3, QSER1, KLHL3, ERCC4, TCEA1, FAM120C, ZNF451, RGS5, ATP1B1, IL6ST, NFAT5, JMJD1C, API5, RAB30, ZBTB21, PDSS2, MID1, FOXN2, STOX2, CUL1, PRRX1, NUP58, SLC16A10, IPO9, TMED2, CPEB2, CDC7, ARPIN-AP3S2, SLC12A6, SESN3, GLRX5, SEL1L, SF3A1, RRM2B, DPP8, OSBPL6, PCNP, RPL31, KPNA5, RAVER1, NFIB, DLG1, DIP2A, SESTD1, MAPK8, SGTB, CDC42SE1, SUCO, EXOC5, DOCK4, PLAGL1, STEAP4, IREB2, MYLIP, ZNF726, CSRNP3, CYP2U1, ADAM22, DUSP4, ZMAT3, CHSY1, NF1, MED4, MTDH, LEMD3, FNBP1L, EIF2AK2, CDC42BPA, VCAN, MNAT1, CEMIP2, SLC39A11, CGGBP1, PPP1R3B, GCSAM, STYX, OSTM1, MBTD1, PAX3, PHACTR2, SOCS4, PDAP1, PDE4DIP, DENND2C, RBPJ, MATR3, RAPGEF6, GNPDA2, DDX6, SLC16A1, TIAM2, SSBP4, SAFB2, EPHA7, EPB41L4B, ZFAND5, RAB38, SPAG1, PANK3, ABCE1, PWWP2A, HAPSTR1, FRS2, STAG1, CFAP97, TAPT1, UQCC6, JPH1, ELOVL7, IGF1R, EID1, MSANTD7, SFMBT1, SELENOF, BEND3, CDV3, GATAD2B, DNAJB14, LARP1B, GALNT4, ASXL2, NLN, BEND4, HERC4, XIAP, SWAP70, GLS, PAK2, PSG4, PIGR, CCND1, PDPK1, PNRC2, MCC, PXDN, UBR1, ARID4A, MRPL30, SIK2, SLAIN1, PBX2, PRP4K, NAB1, RIC8B, DPYSL2, TMEM41B, CSRNP2, EWSR1, PDE1C, UBFD1, ACSL4, SNX19, AKIRIN1, PRKAR1A, ACSM2B, USP14, TCF19, IGF2BP1, DOCK9, CCN1, ZDHHC20, MMUT, MINAR1, CASD1, PLAG1, MDM4, MAPRE1, MAP2, LMO3, SALL1, LIN28A, KLHL24, MBNL3, CSNK1A1, LZIC, SLF2, CSTF2T, SLC25A32, GPKOW, FUT8, YWHAZ, FOXG1, OTUD4, DGKD, OTUD3, PPP1R12A, PRKACB, ATXN1L, VAPA, ZEB1, LONRF2, COL1A2, PPP1CC, RBMS3, GDA, AKAP1, ZFX, SYNGAP1, PUDP, PPARA, YES1, USP40, RBM22, HRK, CSNK1G3, RC3H2, PITPNA, NCEH1, SOX11, WDTC1, TANC2, ALDH1L2, PRKAA1, PRDM2, USP8, ATL3, AMER1, RSBN1, FAM174B, CD47, EEIG2, CXCL6, ZNF345, STX16, TMEM154, PPM1L, SRSF2, CPD, NEDD4, DIXDC1, SPIN1, C22orf42, RAC1, ENTPD4, GIGYF2, ARB2A, TRAPPC6B, PSMD12, ELAVL1, ABI3BP, BLM, HS2ST1, NFYC, PKIG, IL1R1, REEP3, SUPT7L, ARPC5, SYNC, NCOA7, BTBD7, EFNB1, TMED5, ANXA5, DEK, APC, ZNF551, DNAJC25, ZNF652, CCSER2, REST, PSMF1, RIMOC1, SLC71A1, SNCA, EMB, CDC14B, SEPTIN11, ZBTB10, AGGF1, TLCD3A, RERE, BARD1, EPB41L1, MIER1, TOX, ZCCHC8, CELSR2, ZNF468, KPNB1, GRM5, UBA2, COL12A1, TMED8, RCOR1, ZKSCAN2, NR1I2, CEP85, FZD4, LIMD1, PRPF38B, RPRD2, EIF2S1, ZCCHC3, SEC22C, CTTNBP2NL, ZNF148, USP13, BCAT1, UBR5, RFC5, ADAR, AGO4, FMN1, PRKCI, DOCK7, ARFIP1, SEC63, TRMT13, UBA6, SKIL, RORA, BBX, JADE2, MYEF2, RBM48, FBXO8, MIA3, SSR1, SRPK2, LARS2, TAF4, BUB1B, IL13RA1, RBP1, KCTD12, CPEB4, RASSF5, USP45, ATE1, TMOD2

Column: mmc2.xlsx-Supplementary_Table_1-Unnamed_3
Caption: Encyclopedia of Genes and Genomes (KEGG) enrichment analysis of the prediction results (Figure 3A; **Tables S1**)  Document S2. Table S1
Genes (1626): ZNF326, KCTD12, EID1, ZNF532, GPBP1, MCM3AP, TLCD4, STOX2, C15orf40, NPAT, GPM6B, HIPK1, TENT5A, CEP43, PLP2, MAPK6, SMIM15, CSDE1, TCFL5, CLEC2D, MTCP1, SMAD4, VDAC1, ZDHHC20, TCF19, ARID5B, TAF1C, GSK3B, RNF152, CCDC89, COPS3, NTPCR, PITPNA, OLR1, CELF2, IPO4, ARFGEF3, SLC38A2, HNRNPUL2, ICE2, PLEKHA1, ARB2A, ATP6V1C1, RTF1, PPIL2, TP53, SMCHD1, NEK7, TCEA1, HOMER1, HAUS6, FAM114A1, ING3, PIWIL4, NFYC, CDKN1B, ASAP1, ANXA5, PSG4, ZNF280C, GOLGA7, SLTM, FKBP14, SET, ZNF562, AP3B1, ARPIN-AP3S2, PTPN11, SPRED1, USP45, EMC3, EMP2, ANTXR2, ANLN, PAIP2B, CYLD, BMPR2, MIB1, MTCL2, AFG1L, NUP54, RORB, FOSL2, STS, ZKSCAN8, PPARA, TOX, THUMPD2, XRN1, UBR3, SH2B1, DCAF17, ZBTB44, ACYP1, CDC14B, RC3H2, SOX5, RALGPS1, ZNF286A, LRATD2, ZSCAN31, FBXO25, RNF2, FNDC3B, RNF125, DCTN5, TLX1, RBM7, LCORL, HNRNPR, PLOD2, PPIL1, NCR3LG1, MYB, CEP20, TBC1D23, UGT3A1, SH3BGRL2, OTUD6B, TMEM144, CTDSPL2, ZNF623, AGO4, SULF2, SCYL2, BCL11B, DOCK5, YIPF4, ARFIP1, TMEM132A, TGFBRAP1, DENND1B, JCHAIN, DCUN1D3, SYT11, TPM1, MAP2K6, CLK1, ATP6V1D, USP44, SYT1, TMEM167A, NRBF2, SMARCA5, AFDN, MRPL30, OAS1, UNC80, SOX6, SNRNP200, SLC66A3, SAMSN1, NUDT4, SMARCE1, CDC50A, NOM1, LRCH3, DNAJC18, USO1, DYRK1A, SLC30A4, TAFA5, JPH1, ZC3H11A, KCTD21, TNPO2, GOSR1, POLK, EIF4EBP2, SRSF1, KLHL8, JUN, ATXN3, RSAD2, THUMPD3, CALCOCO2, KMT2C, SREK1IP1, LTBP1, AGGF1, ALG10, OPA1, USP14, GIGYF2, GXYLT1, TRUB1, SLC25A32, UBE2D1, CILK1, DPH6, PRPF38B, STARD4, CCNJL, SLC35D1, PRUNE2, ARL15, GEM, REXO2, SRSF10, ZIC2, DNAJC19, CARD8, RSRC1, MYNN, MAPKAPK3, ANGPT1, MSL2, NAPEPLD, PODXL, HRK, ANKRD28, GLI3, BRWD1, CTBP1, KAT6B, CD109, JMJD1C, PDIA5, TMEM106B, PCSK6, PEX13, RBM22, DDX10, ZNF594, IGSF11, FAM169A, HIPK3, IREB2, IKZF1, SLC6A15, SIRT1, ZNF180, FIGN, REV3L, NBEA, SERINC5, DIXDC1, TRRAP, LGALSL, SYNJ1, UBE2W, PRNP, SLF2, C1orf52, SIX4, STAMBP, CROT, MTMR2, KLHL29, AGO1, PLAG1, ZNF230, UBE2K, CASP3, ZFC3H1, ARL8A, CEBPA, TNRC6A, PPIG, PSMD12, EDAR, ULBP1, SLC16A10, TMEM165, DEPTOR, ZNF320, MBNL1, SLC25A36, CGGBP1, RBM41, DNAJB6, GPR180, USP8, MED13L, RBPMS, GCSAM, ATAD1, CDADC1, PDE3A, PLEKHB2, BRIP1, UBP1, XPO4, CPD, DIPK1A, ZC3H7A, RPL31, NRIP1, SLC38A4, KIAA2013, TMEM14A, LNX2, LMO3, MID1, EXOC5, XIAP, AGK, ACAP2, SVEP1, EXOC6, EGLN1, TOP1, MAP2, RABEP1, ZNF101, ZBTB10, UBIAD1, PPM1H, TIMELESS, PUS7L, GARRE1, NT5C3A, GCNT1, CTTNBP2NL, LENG8, SCML1, ZNF770, CERS6, DDX6, ZBTB6, NBR1, TNFAIP8, NAA30, SP4, JAK1, LARS2, BMP2K, KCNB1, ZNF510, MIS18BP1, VASH2, PPP1R9A, CEP85, CAND1, CEP85L, UBA2, DNAJB14, NFIC, MYH10, ENTPD4, PIK3C2G, FOXG1, MAP3K20, RASSF8, DHX40, RFFL, ARRDC4, PAM, ZNF318, ZC3H12C, GATAD2B, PRRC2C, PEAK1, PDCD6IP, MAPK8, FOXA1, NECAB1, HSDL2, SERF1A, HS2ST1, NDUFA8, TCEANC2, BPNT2, ATXN1L, CAPZA2, CHST9, PXDN, CRK, SLC7A11, CYP2U1, TP63, HORMAD1, NRP2, MBTD1, CASK, JAZF1, ZNF451, NHERF2, BAZ2A, RIC8B, COL12A1, TMOD3, HIVEP2, UBR5, SPARC, SERBP1, SNAPC3, ZFX, AEN, UBE2L3, OTUD3, CDC42BPA, ZNF134, BBX, VAMP4, IFI44L, PRP4K, MCU, LGALS8, OGFOD1, KIF2A, HLF, DUSP6, MYBL1, JADE1, RAPGEF6, ANKFY1, HBS1L, SHPRH, CYB561A3, TXLNG, RSF1, EHBP1, MAN1A2, ZFYVE21, MAP2K3, PPIE, ZDHHC17, PRCP, WNT5A, STAG1, MTTP, URI1, METTL2B, TANC2, TGFA, NSD2, KDM7A, CDC7, PDE7A, CLDND1, FMR1, SMARCC1, SLCO3A1, MBNL3, AEBP2, BAZ2B, BICRAL, NDFIP2, GPALPP1, MYO5A, SRGAP1, NXT2, G2E3, LONRF2, MAP3K13, CD47, CTSC, HDAC4, CORO1C, EGR3, SLC2A13, GPKOW, OTUD4, RETREG1, SPG11, LMTK2, KLHL42, ZNF12, DLG1, ACSM2B, MPHOSPH8, CHIC1, TEX2, STAU1, HSPA14, KICS2, MRPL13, ANO6, AMER1, MICU1, SSX2IP, PPARGC1B, TAP2, EFNA5, APBB2, LBR, RC3H1, ENAH, TCP11L2, RAP2A, CACNA2D1, FAM53C, FBN1, TCF20, TC2N, TMEM170A, HSF4, IKZF3, RNF103-CHMP3, MTMR3, SLC30A7, LIN54, OSBPL8, TIPARP, CEP350, HMGN5, TFPI, CRIM1, TGFBR1, ABHD3, ABHD13, STYX, ABI2, PRRC1, CCDC186, LCOR, PDGFRA, RASA2, TWF1, CPEB3, EXOC4, ZBTB21, LONP2, RNF169, SNX24, SFT2D2, LMBR1, EDNRA, SEC22C, CPM, SIRPA, FBXL12, NOTCH2, MRPL47, SLC35G1, SFRP1, UBR1, ZDHHC23, METTL13, HSPA13, RBPJ, TES, SHOC2, PBX2, MAP3K1, ZNF461, ACVR2A, UBE2D2, GPATCH2L, GLS, TFPI2, CXCL6, GJB2, CLOCK, NAV2, RHBDD1, EPB41L1, TULP4, QSER1, REST, RERE, RAC1, ARHGEF12, NFKB1, H3-3A, GABPB2, SKAP2, ZNF706, KLHL7, PALM2AKAP2, UBE2E2, DOCK7, RFX3, TMED8, USF3, PLEKHG1, SIKE1, PNRC2, IRAK4, RPGRIP1L, BCAR3, VWA8, EIF2AK3, UQCC6, RNGTT, LIN9, ZCCHC3, TMEM41B, CDC42EP3, UBE2J1, TIGAR, DLGAP1, RSBN1, RNF111, PTEN, NUCLEOLIN, TMEM91, PDAP1, SELENOI, MTDH, ITGA2, FMNL3, SPART, EWSR1, PWWP2A, KBTBD11, ZDBF2, SRPK2, LEPROT, ACADSB, ADNP2, ZNF182, UHMK1, CMPK1, SIM1, GTF2A1, UBE2V2, RALGAPB, RAB29, CNTN1, LIMD1, TET2, TMED10, ZNF793, CBLB, FAM13A, PPP4R3B, ARPC5, KIF23, ICA1L, ARID4A, SEPSECS, HERC4, SLC25A24, VAPB, PTGFRN, EBF3, SRPK1, RAB1A, ABCE1, CWC27, PCNX1, ACER3, RIMOC1, SMC1A, PIGR, CCSER2, HNRNPU, RAP1A, PHF20, TIGIT, RMDN1, CTDSP2, RSL24D1, RAD51D, MYSM1, SGTB, ACSM2A, EEIG2, CXXC4, STEAP4, RBMS3, C3orf70, HERC1, MKLN1, TM9SF3, SH3BP4, C6orf62, CENPI, ZNF207, SOCS4, PHACTR2, CAPRIN2, WIPF2, SSH2, KLHL3, GFRA1, PAK2, VAPA, SOS1, CMTM3, ADM2, LNPEP, PARM1, MTAP, TOPORS, ASH2L, CPEB4, SPAG9, ATF2, ARMCX3, SAFB2, USP6NL, DDX18, UBE2N, ARHGAP12, USP46, MXD1, DUSP16, SEC62, UBE2H, TMED2, COMMD6, H6PD, HBP1, AMMECR1L, HNRNPA3, TTPAL, FBXO8, RNF7, POU3F3, TRIM29, BCLAF1, HDAC1, CYB5B, SNX16, E2F3, GDF6, USP24, FUT4, SNX14, PPP6C, ZBTB18, ACAT2, SLC16A1, ATE1, BEND3, SLC1A3, IER2, C1orf198, NSD3, SCLT1, BUB1B, MECP2, SLC41A2, CCN1, PYCR2, PPP1R12A, SEC63, CCDC88A, SNX1, BEND7, JCAD, SLC11A2, KIF15, PLK2, DDHD2, TMEM168, GDA, CANX, NCBP2, SKIL, NHLRC2, IL13RA1, SUCO, ALDH1L2, SUSD5, GAN, CDV3, DPYSL2, CAMTA1, MRPL50, ING5, STX7, ZNF704, ARIH1, NOVA1, NAV3, MRTFB, DGKD, NUP58, PRICKLE2, CPSF7, SP3, CSTF2T, CASD1, INTS8, ZFP14, CADM2, RAB11A, RFX7, MATR3, LEMD3, B3GALNT2, CCND1, MRE11, SLC38A9, NRXN1, DNAJA1, RP2, CSRNP2, ZNF345, MED4, ZNF81, SLC44A1, ABCD4, VCAN, YTHDC2, PRKG2, FERMT2, FEM1B, MFSD6, RBM48, TRPS1, DIP2A, RHOBTB3, LSM11, TIAL1, KLHL24, ANKRD49, ZNF652, ZKSCAN2, UQCRH, CCDC170, SELENOP, FGF2, EPSTI1, RAB30, FUS, PLEKHH1, MTURN, C18orf54, ZFP91, ZFHX3, ZNF571, ITGA1, TNKS, ZBTB43, C22orf39, TCEAL8, ATP2B4, PRUNE1, ELOVL2, SNAP91, EFNB1, ZMAT3, ZNF264, ZNF148, LARP1B, RFC5, BZW1, LYPD6, BCKDHB, TMEM164, MOB1B, TNRC6B, C22orf42, NAB1, CEMIP2, NUCKS1, MAP7, PM20D2, BLM, PTPN4, COBLL1, FNDC3A, AMACR, DENND4C, SUCLG2, CD80, ATG2B, PIK3CA, BANF1, PTBP3, LMO7, ZC2HC1A, BTBD1, RPP14, CHRNA5, TENT4B, SH3PXD2B, KIF21A, EPHA4, GDAP1, TAOK1, CXCL12, ZBED6, SETBP1, SELENOF, PTPRD, VPS13A, CUL1, GGA3, ARPP19, NR1D2, HSDL1, ARL5A, SLC39A9, LY9, CPSF6, EIF2AK2, PUDP, MINAR1, DDX20, RAB10, MIER1, SLC39A11, RAB3B, ACAD9, CAMKK2, RUBCNL, CLIC4, LSM5, SS18L1, RBM20, GJC3, ATRX, AKAP1, JADE3, SGPP1, ADCY9, ADIPOR1, NETO2, MATN3, RPP30, PRKACB, ZNF551, PIGX, PAWR, PAQR3, ALS2, ATXN7, RTKN2, PSMF1, TEX19, AHCYL1, JOSD1, DENND2C, ACVR1C, APPBP2, RUNX2, PRKCI, GAB2, SDE2, ADAM17, LIMS1, ANKRD17, ONECUT2, TLCD3A, SPICE1, NAP1L1, UBE2L6, UBE2Q2, LARP4, TRIM32, ATP1B1, TTC14, G3BP1, PLAGL2, RAPGEF5, CAMK4, DNTTIP2, SEC24A, PCYOX1L, FNBP1L, ARF4, MRPS10, FAM76B, UBXN2B, AMMECR1, BRWD3, MED13, EPM2AIP1, CKAP2L, MBNL2, ZDHHC2, TAPT1, ABL2, NUP153, ZBED4, TRAK2, IGF1R, PKIG, SPCS3, MYEF2, COL25A1, DUSP4, BRI3BP, XPO1, BRPF3, HMG20A, FUCA2, FYTTD1, SFMBT1, SCARB2, CREBRF, EIF2S1, DAZAP2, HNRNPM, TIAM2, TMTC3, YWHAZ, CHMP2B, RBM18, G0S2, VSIG10, MLLT11, SPAG1, PXYLP1, FBXO28, RASGRP3, MANEA, ARL8B, TGDS, MAPRE1, POC1B-GALNT4, KCNA1, WARS2, SFPQ, GRM5, AHR, REEP3, PRKAR1A, ATP11A, SERF1B, ARHGAP32, ABI3BP, CREB5, LPP, WDR36, SLC71A1, SRD5A1, CSNK1A1, CEP41, PFN1, PDPK1, IFT80, ZRANB2, CEP170, RHOF, ZNRF3, DOCK9, IDH3A, GPC4, PTGR1, CNOT4, NFIA, URM1, HAPSTR1, LRCH2, VPS53, POPDC1, XPOT, SALL1, VMP1, SIPA1L2, PLXDC2, NPTX1, PRRX1, AK4, BZW2, ATF6, WDCP, C6orf120, CDH11, RAVER1, MAFB, IKZF4, RGS5, PIK3C2B, SYNGAP1, GALNT4, TRAPPC3, IL1R1, RNF217, ELK3, BCDIN3D, SWAP70, CSNK1G1, CELSR2, ZC3H14, ACTR2, PHYHIPL, SETDB2, NEDD4, ERC1, FOXC1, TEAD1, ZNF800, CSNK2A1, PCNP, LIN7A, LIMS3, PTMA, PEX2, PERP, RNMT, PTAR1, RAB14, GPBP1L1, LMTK3, TOMM20, NIPAL1, VTA1, FRMD6, CLK4, GK5, PABPC4L, TUBGCP4, RPRD2, SUPT7L, CDH13, LPAR1, CYP27C1, STX17, GLRX5, DIMT1, MELK, CCP110, SIK2, ASB8, SNCA, STK4, TRAM1, PARP14, UBXN7, HMGB3, ZBTB24, CFAP97, PIAS2, PLEKHA5, PDLIM5, CPEB2, ARHGAP29, SLC16A7, PARP15, MDC1, RAVER2, TMEM266, DGKH, ARMC10, NDFIP1, RBM12, PABIR2, ATAD2B, MPPED2, MPC2, DCK, NF1, MAP1B, PRLR, CREBZF, ZNF407, BTBD9, ADAM22, CUL2, USP40, APC, STXBP5, MGME1, PSD3, WWTR1, TANC1, OSTM1, FMN1, ADAMTS6, TK2, MGAT4A, NDUFA5, GCLC, EFCAB14, C11orf58, NFIB, ZNF10, PDE4DIP, NR3C1, HECW2, ZNF292, SFRP2, LRRC8C, OSBPL6, JADE2, PIP4K2B, ELK1, TIMP3, DDX42, FOXN2, PHF3, ROCK2, SNX19, PUM2, ADAR, BCL2, VCP, SOCS6, ADGRG6, GPANK1, VPS26C, OGT, PTPN1, FLRT3, AZIN1, ZNF275, TTC28, NLN, TRIM36, GRB10, SHMT1, HNRNPLL, FOXP1, RB1CC1, FOXP2, EEA1, ADNP, H2AZ2, FAT3, RFC3, YIPF6, MMP16, SRP9, LRIG3, UBTD2, GALNT7, ATRN, UBFD1, MRPL19, PPM1A, SMAD2, TBCK, RFK, SSBP4, SLC6A8, EIF4H, VPS37A, DMD, ILRUN, VKORC1L1, ACSL3, CACUL1, ABI1, U2SURP, USP53, GOLGA1, PGAP4, STXBP4, SMIM13, FAM180A, STRIP2, PDE5A, KCNT2, NARS1, TMOD2, SPIN1, NCAM2, KIT, RIGI, BTBD7, TCEAL1, PTGES3, SYNC, KIF1B, RMND5A, RSU1, BEND4, PGAP1, BMF, EXPH5, BACH2, VPS13B, MXD4, RAP2B, RBM26, STK17A, FGF13, PPP2R5E, RDX, KLHL15, ARFGEF2, MYLIP, NR1I2, TMTC4, DEK, YOD1, PRDM2, AP3M2, TRPM7, TAF4, DTNA, FZD4, RASA1, PKNOX1, GEN1, DKC1, ARHGEF35, SMIM29, PLAGL1, ERCC4, EIF2A, NDC1, ZGRF1, ARHGAP20, ELP1, ACSL4, NEXMIF, KITLG, GPCPD1, FANCF, MPV17L, ELAVL1, PBRM1, LRP12, FAM161A, TRMT13, ARMCX1, MAP2K1, SCRN3, MIA3, CDK6, IGF2BP1, ZNF468, SORL1, MPZL1, TNPO1, ARSJ, DPP8, CPNE3, SLMAP, PCTP, FAM174B, AKT1S1, STX16, PDS5B, OXR1, KIF5C, RAB21, TMEM248, CHSY1, NUDT12, BCAT1, PPP1CC, MFSD8, DOCK4, TSHZ1, FNIP2, MAPRE2, JMY, TIA1, SLAIN2, RBP1, ARK2N, PTPRG, FAHD1, SLC66A2, PDE1C, SEL1L, COL1A2, EREG, ZFAND5, ALG6, CCDC50, PIM1, ZBTB34, MTMR9, RTN3, GTPBP10, FUT8, TXNDC9, NEDD4L, PANK3, RBL2, ACBD5, IKZF2, SRSF2, MITF, NUDCD1, PI15, MACO1, AKIRIN1, CSNK2A2, ZNF780B, CAMK2N1, ITGA4, RASSF5, CDK17, SLC35A1, PRKAA1, MRPL22, PSME4, WAC, SSR1, NFAT5, FAM91A1, PCM1, TMEM33, ARHGAP5, TET1, RBFOX2, POFUT2, SLC10A7, MRRF, TMED5, SYNDIG1, NEMF, CSNK1G3, KCNQ5, RRP15, NCOA7, CRBN, ATXN1, TMEM64, MNAT1, OSBPL10, ORC5, METTL8, ZNF384, CD274, NCEH1, ZNF24, PPP1R3B, EVA1C, CSF2RB, IPO9, HNRNPK, CMTR2, MMUT, SLAIN1, PGR, TAF2, ZDHHC6, CHMP3, MTA3, TM2D1, KAT6A, MRTFA, THOC2, API5, MACIR, TMED7, RBM47, DACH1, MCC, SENP1, CDC42SE1, STC2, GCH1, MON2, KBTBD8, ANKRD27, ICA1, DNM3, FGD4, DYRK2, YES1, HMGB1, ALDH5A1, VTI1B, RORA, BCL11A, SPCS2, ZMYND11, LEF1, HFE, CECR2, MIPOL1, LATS2, DICER1, PHAX, RGS17, NFE2L2, DCP2, CDK5R1, PATL1, SESN3, DSG1, CNOT6L, STMN1, TTC19, FZD3, TLE1, PPM1L, MTMR1, VBP1, LAT2, EPB41L4B, RAB23, ATL3, C21orf91, VMA21, TBCEL, WDR33, COL5A2, AP3S2, PTGR3, GPRASP3, SLFN5, C1GALT1, PRKAR2A, MZT1, GNAQ, USP13, SNRNP27, TRAPPC6B, PRTG, FBXO4, NUBPL, KLF12, NUFIP2, PAK1, ZNF154, MYOCD, SNTB2, WDTC1, SLC12A6, STAG2, TIFA, MAST4, RCOR1, MDM4, SEC31A, FRS2, KIRREL1, FZD7, ETV1, ZNF726, PAX3, SNX27, LIMCH1, NPY1R, PURB, UBA6, DDIT4L, WDFY3, COL8A1, PLXNC1, EIF4E, TCF4, RBM8A, ELK4, TNRC6C, TMEM154, SRI, SF3A1, TCF7L2, TULP3, TMF1, CCDC169, CDS2, TMEM97, ZEB1, ZNF117, GLRB, PPP2R2A, FEM1C, ZNF107, WWC2, ESCO1, HEG1, TMEM135, SHC4, FGD6, STARD7, ABCC5, EMB, FAM120C, ARID4B, COL11A1, TSNAX, PCDH17, NOB1, ALG9, LITAF, GMFB, ARHGAP28, RBBP9, LZIC, RRM2B, GPATCH2, KPNA4, FAM111A, YTHDF2, COL21A1, ARMCX2, PRKCA, GNPDA2, ZHX1, IL6ST, TGOLN2, DOK6, EPHA7, KIF11, DCUN1D1, TTC9, DHX35, ST8SIA6, INO80D, CDC40, HS6ST2, PROK2, C1D, PPP2CB, PIR, ARHGAP26, CHORDC1, RAB38, ASXL2, KHNYN, MIER3, CSRNP3, SESTD1, SOX11, HSPH1, DHFR, ADH6, SPCS1, CADM1, BARD1, ZDHHC5, DNAJB4, REPS2, FBN2, KPNB1, MME, POLR1F, EVI5, FLRT2, ZCCHC8, BCL2L2, DNAJC25, MCMBP, ZNF528, ZNF780A, NUDT5, ELF2, CMTM4, KPNA5, ATG5, GPAM, ELOVL7, PALS1, PDSS2, LIN28A, TMX4, MTR, MEF2C, WDR26
